Paper: PMC11373090
Gene lists read by software from the paper's tables and supplementary files (Rummagene). Names were converted to human gene symbols, whatever the organism studied; row order is not kept.

Column: 12883_2024_Article_3838.nxml-Table_4-Gene
Genes (11): AGL, CLCN1, DMD, DMPK, DYSF, HSPG2, LMNA, MYO18B, PGAM2, TTN, TYMP

Column: 12883_2024_3838_MOESM1_ESM.docx-1-Gene
Genes (11): AGL, ANO5, CAPN3, CLCN1, COL6A1, DYSF, FKRP, LAMP2, SGCA, TTN, TYMP
